Source: Rummagene, which extracts columns of genes from supplementary tables. Genes are given as human symbols even where the study used another organism, and not in the table's order.

Genes (253): ABHD2, ABLIM2, ACRV1, ACSL6, ADCY1, ADCY2, ADRA2A, AGTR2, ALDOB, AMD1, ANKRD6, ANP32D, ANXA10, APOBEC3G, AREG, ATP2B2, AXL, BGN, BRDT, CA12, CCDC88C, CCKBR, CCN4, CCN5, CCND1, CDC14B, CDC25A, CDH12, CDH8, CDK5R2, CFH, CHST8, CLEC5A, COL4A3, COL8A1, CPN2, CRH, CTSS, CXCL12, CXCL13, CXCL8, CYP26B1, CYP2B6, CYP3A5, CYP7A1, DAB2, DCX, DDX10, DDX21, DDX25, DPT, DR1, DRD1, EDNRB, EFHC2, ELK1, ELOVL2, EPB41L3, EPB41L4A, EPHA3, EPOR, EZH1, FABP7, FAM124B, FCGR2B, GABRA1, GAD1, GATA4, GIMAP6, GNAO1, GP5, GPR183, GREB1, H3C11, HCK, HEPH, HEY2, HGD, HIF3A, HOXC4, HOXC5, HSPB8, IFNA1, IFNA13, IGFBP4, IL16, IL17RB, IL1A, IL5RA, ITGA1, ITGB3, IZUMO4, KAZN, KCNF1, KCNJ2, KCNK3, KCNK5, KCNQ1, KDM4B, KIR3DL2, KITLG, KLHL29, KLK7, KRT13, KRT14, KRTAP1-3, KRTAP9-9, LAIR2, LECT2, LIFR, LLGL1, LRRC15, MAB21L1, MAGEB4, MCF2L2, MCFD2, MPPED2, MST1, MT1M, MTMR3, MYBL1, MYC, MYH4, NANOG, NAV2, NCF2, NCR2, NFATC1, NMRK1, NOX1, NPL, NR5A2, NRIP1, NRXN1, NTN1, OLFML2A, OLFML3, PCDH11Y, PCDH8, PCK1, PCNX2, PCYT1B, PDE10A, PDLIM3, PEX11A, PGR, PI3, PIK3CG, PIWIL1, PMAIP1, PML, PODXL, POSTN, PPFIA4, PRG3, PRG4, PRR16, PSG5, PTGER3, PTH, PTX3, QPRT, RAB31, RAPGEFL1, RASL11B, RASSF2, REEP1, RET, RGCC, RGS7, RLBP1, RS1, RUBCNL, S100G, SAMD4A, SCN2A, SCNN1A, SCNN1B, SCNN1D, SEMA3B, SEMA3G, SERPINB4, SERPINB9, SFTPC, SGK3, SH2D2A, SHISAL1, SIAH2, SIGLEC6, SIRPB1, SLAMF8, SLC22A5, SLC25A37, SLC26A2, SLC6A6, SLC7A5, SLCO1C1, SNED1, SNTB1, SNX24, SORBS1, SORBS2, SOSTDC1, SOX10, SP4, SPAG6, SPATA1, SPIB, SPINK4, SPN, SPTBN1, SSX2, ST3GAL6, STC1, STC2, STOM, SULT1C2, SYN3, SYNDIG1, SYNE3, TAS2R10, TBKBP1, TBXAS1, TFF2, TGM2, TH, TIAM1, TKTL1, TNFRSF11B, TNFSF10, TNIP3, TNP2, TP53TG5, TP63, TPD52L1, TRAT1, TRIL, TRPC6, TRPM6, TUBB2B, USH1C, VCAN, VDAC3, VPS13A, VWF, WNT2B, WNT4, WNT5A, WWC1, ZFP37, ZNF214, ZNF415, ZSCAN12
Column: 40001_2018_328_MOESM1_ESM.xlsx-Sheet2-Unnamed_1
Caption: downloaded from Gene Expression Omnibus (GEO; http://www.ncbi.nlm.nih.gov/geo/). Four time-course studies with a total of **1**  Additional file 1. Gene expression and microarray data

Genes (465): ABHD2, ABTB2, ACHE, ADCY9, ADRB1, AKAP1, AMDHD1, AMFR, AMZ1, ANK3, ANKRD50, AOAH, APLF, APOB, APOBEC3F, ARHGEF10L, ARHGEF2, ARHGEF26, ARID5B, ARL4D, ARMCX4, ARPC5, ARSK, ASB13, ASB16, ASCL1, ATRIP, AXIN1, B4GALT1, BCL2, BICD1, BRINP2, BTBD8, BTBD9, BYSL, C12orf60, C1orf226, C1orf52, C20orf203, C2CD4A, C6orf132, CABCOCO1, CACNA1E, CALCR, CAV2, CBFA2T3, CCDC88C, CCR10, CD36, CD55, CDC42EP3, CDH12, CDH2, CDH26, CDK15, CDKN1C, CDKN2B, CELF4, CEP68, CFAP100, CFAP69, CFL2, CHDH, CHST3, CILP2, CISH, CLCN4, CLDN10, CLDN23, COL13A1, COL1A2, COPS7B, CPEB2, CPLX2, CRB2, CRLS1, CSF1, CSPP1, CTH, CTNS, CXCL12, CXXC5, CYP26B1, CYP2C9, DAB2, DDO, DENND5B, DNAJC6, DNMBP, DOK7, DOP1B, DPF3, DPH5, DPYSL3, E2F6, ECHDC2, EDARADD, EDN1, EEIG1, EGR3, ELF1, ELOVL2, ELP2, ENDOU, EPG5, EPHA7, EPS15L1, FCGR2B, FCGR2C, FCN1, FCRLB, FGF17, FGF18, FGFR4, FHIP2A, FKBP4, FMN1, FNBP1, FNDC5, FNIP2, FNTA, FOS, FOSL2, FOXC1, FOXO3, FRK, FRMD4B, FRMD6, FUT4, GAB1, GAB2, GABRB3, GADD45B, GART, GATA6, GATM, GCNT1, GHRHR, GPR135, GPR173, GPR68, GRAMD2B, GREB1, GRHL3, GRK5, GSE1, GTF2A2, GUCY1A1, H4C7, HCAR1, HEY2, HFE, HK2, HOXD10, HPDL, HS3ST3A1, HS3ST3B1, HS6ST1, HSPB3, HSPB8, ID1, ID2, ID4, IER3, IFNAR2, IFT122, IGFBP4, IL17RB, IL27RA, INPP5D, INTS3, IRAG1, IRS2, IRX2, ITPK1, ITPR2, JAK2, JARID2, KALRN, KAZN, KBTBD6, KCNJ11, KCNK5, KCNK6, KDM4B, KIAA1217, KICS2, KITLG, KLF4, KLHL14, KLHL21, KLHL6, KLK10, KLLN, KNDC1, KRT9, LAMA3, LDLRAD4, LINGO1, LOXL4, LRIG1, LRRFIP2, LSAMP, MACIR, MAFB, MANEAL, MAX, MBD1, MBOAT1, MC2R, MCF2L, MCPH1, MDM4, MED13L, MEGF11, MEIS1, MFAP4, MICB, MIMS1, MOB3B, MOG, MON1A, MPPED2, MPZL2, MRPS25, MT1M, MXD1, MYB, MYBL1, MYC, MYH11, MYLK, MYOF, NADK, NAV2, NEIL2, NFIC, NHERF1, NHLRC4, NHSL1, NIM1K, NLE1, NLRP1, NLRP13, NOC2L, NOP16, NPL, NR2F2, NR5A2, NRAP, NRIP1, NT5DC3, NTRK1, NUDT7, NXNL2, NXPE1, ODAD3, OGFOD1, OSBPL3, OSGIN1, P2RY2, PAH, PCDH1, PCDH10, PCNX1, PDCD2L, PER1, PER3, PEX11A, PGR, PIM1, PIWIL4, PLAAT5, PLCXD2, PLD6, PLEKHF2, PLK2, PMAIP1, POLR1C, POLR1E, POLR2D, PPFIA2, PPIF, PPP1R16B, PPP1R2, PREX1, PRICKLE2, PRKCE, PRMT2, PRMT8, PRRC2C, PRSS23, PTCD3, PTGER4, PTGES, PTGS1, PTK6, PTPN5, PTPRG, PXK, PYCR3, RAB11FIP1, RAB30, RAB7A, RAP1A, RAPGEFL1, RAPH1, RARA, RASSF9, RBBP8NL, RBM24, RCAN3, RCL1, RERG, RET, RHOBTB1, RHOF, RHOU, RIMS4, RND3, RNF148, RNF34, RNF40, RNPC3, RPA1, RPH3AL, RPS6KA2, RSKR, RTBDN, RUBCNL, S1PR3, SACK1B, SAFB, SAMD12, SAMD9, SAMM50, SCNN1G, SCO2, SEMA6D, SERPINA4, SERPINE1, SFMBT2, SFRP1, SFXN2, SGK1, SH3RF2, SH3TC1, SHB, SHH, SHLD1, SIAH2, SIDT1, SIM1, SLC1A2, SLC1A3, SLC22A5, SLC25A19, SLC26A2, SLC2A1, SLC37A3, SLC38A12, SLC39A13, SLC47A1, SLC6A20, SLCO2B1, SLFN5, SLITRK4, SLITRK6, SMAD6, SMAD9, SMCO3, SMTNL2, SNAPC1, SNX24, SRSF8, SSH2, STAM2, STAT5A, STC1, STEAP1, STK17A, STON1, SUCNR1, SYBU, SYNDIG1, SYT12, TACR3, TAF7L, TEC, TEKT2, TFAP4, TFCP2L1, TGFA, TGIF2, THBS1, THRSP, TIMM17B, TIPARP, TLX2, TM4SF1, TMC6, TMED5, TMED8, TMEM120B, TMEM164, TMEM267, TMEM86A, TNFRSF11B, TPBG, TPCN2, TRERF1, TRIB2, TRIM27, TRIM66, TRIM8, TRPC6, TRPM6, TSKU, UBALD1, UGCG, ULK1, UMOD, UNC5B, URB1, USP31, USP35, UST, VASN, VCPIP1, VEZF1, VPS37A, VWA5A, VXN, WDR64, WDR89, WFS1, WRAP73, WWC1, WWP2, XBP1, XDH, XPNPEP2, XRCC6, XYLT1, YME1L1, ZBED4, ZBTB10, ZCCHC24, ZER1, ZFP37, ZFP64, ZMAT1, ZNF317, ZNF326, ZNF35, ZNF395, ZNF430, ZNF485, ZNF488, ZNF516, ZNF529, ZNF554, ZNF684, ZNF703, ZRANB1
Column: 40001_2018_328_MOESM1_ESM.xlsx-Sheet3-Unnamed_5
Caption: downloaded from Gene Expression Omnibus (GEO; http://www.ncbi.nlm.nih.gov/geo/). Four time-course studies with a total of **1**  Additional file 1. Gene expression and microarray data

Genes (56): ABHD2, AGTR2, ARID5B, B4GALT1, BCL2L1, CA12, CCDC88C, CDH12, CXCL12, CYP26B1, DAB2, ELOVL2, FCGR2B, GREB1, HEY2, HSPB8, ID1, ID2, IGFBP4, IL17RB, KAZN, KCNK5, KDM4B, KITLG, MPPED2, MT1M, MYBL1, MYC, NAV2, NPL, NR5A2, NRIP1, PARD6B, PDLIM3, PEX11A, PGR, PMAIP1, PTGER3, RAB31, RAPGEFL1, RET, RUBCNL, SIAH2, SLC22A5, SLC26A2, SNX24, STC1, STC2, SYNDIG1, TM4SF1, TNFRSF11B, TP63, TRPC6, TRPM6, WWC1, ZFP37
Column: 40001_2018_328_MOESM1_ESM.xlsx-Sheet4-List_of_the_overlapping_genes_after_E2-BSA_and_E2_treatment
Caption: downloaded from Gene Expression Omnibus (GEO; http://www.ncbi.nlm.nih.gov/geo/). Four time-course studies with a total of **1**  Additional file 1. Gene expression and microarray data

Paper: PMC5992704
